Paper: PMC2803201
Gene lists read by software from the paper's tables and supplementary files (Rummagene). Names were converted to human gene symbols, whatever the organism studied; row order is not kept.

Column: 1471-2164-10-625.nxml--Gene_Symbol
Caption: the dog vs. human. From this list 15 strongly "dog-like" osteosarcoma defining genes (Table **2**)  List of twenty-seven probe sets with increased expression in canine osteosarcomaCOL1A1PTNFN1DPTTFPI2MAP1BLAMA4SFRP4C1orf21LOXL2FLJ23191RBP4IL8SLC1A3CASK
Genes (14): C1orf21, CASK, COL1A1, CXCL8, DPT, FN1, LAMA4, LOXL2, MAP1B, PTN, RBP4, SFRP4, SLC1A3, TFPI2
